Paper: PMC8630224
Gene lists read by software from the paper's tables and supplementary files (Rummagene). Names were converted to human gene symbols, whatever the organism studied; row order is not kept.

Column: 41419_2021_4395_MOESM9_ESM.xlsx-table_S2-DiscoveRx_Gene_Symbol
Caption: we expanded the kinase inhibition screening to 468 kinases (Fig. 3C and Supplementary Table **2**)  Supplementary Table 2
Genes (359): AAK1, ABL2, ACVR1, ACVR1B, ACVR2A, ACVR2B, ACVRL1, AKT1, AKT2, AKT3, ALK, ANKK1, AURKA, AURKB, AURKC, AXL, BLK, BMP2K, BMPR1A, BMPR1B, BMPR2, BMX, BRAF, BRSK1, BRSK2, BTK, BUB1, CAMK1, CAMK1D, CAMK1G, CAMK2A, CAMK2B, CAMK2D, CAMK2G, CAMK4, CAMKK1, CAMKK2, CASK, CDC42BPA, CDC42BPB, CDC42BPG, CDK11A, CDK11B, CDK13, CDK14, CDK15, CDK16, CDK17, CDK18, CDK2, CDK3, CDK4, CDK5, CDK7, CDK8, CDK9, CDKL1, CDKL2, CDKL3, CDKL5, CHEK1, CHEK2, CHUK, CILK1, CIT, CLK1, CLK2, CLK3, CLK4, COQ8A, COQ8B, CSF1R, CSK, CSNK1A1, CSNK1A1L, CSNK1D, CSNK1E, CSNK1G1, CSNK1G2, CSNK1G3, CSNK2A1, CSNK2A2, DAPK1, DAPK2, DAPK3, DCLK1, DCLK2, DCLK3, DDR1, DDR2, DMPK, DSTYK, DYRK1A, DYRK1B, DYRK2, EGFR, EIF2AK1, EIF2AK2, EPHA1, EPHA2, EPHA3, EPHA4, EPHA5, EPHA6, EPHA7, EPHA8, EPHB1, EPHB2, EPHB3, EPHB4, EPHB6, ERBB2, ERBB3, ERBB4, ERN1, FER, FES, FGFR1, FGFR2, FGFR3, FGFR4, FGR, FLT1, FLT3, FLT4, FRK, FYN, GAK, GRK1, GRK2, GRK3, GRK4, GRK7, GSK3A, GSK3B, HASPIN, HCK, HIPK1, HIPK2, HIPK3, HIPK4, HUNK, IGF1R, IKBKB, IKBKE, INSR, INSRR, IRAK1, IRAK3, IRAK4, ITK, KDR, KIT, LATS1, LATS2, LCK, LIMK1, LIMK2, LRRK2, LTK, LYN, MAK, MAP2K1, MAP2K2, MAP2K3, MAP2K4, MAP2K5, MAP2K6, MAP2K7, MAP3K1, MAP3K10, MAP3K11, MAP3K13, MAP3K15, MAP3K19, MAP3K2, MAP3K20, MAP3K3, MAP3K4, MAP3K5, MAP3K6, MAP3K9, MAP4K1, MAP4K2, MAP4K3, MAP4K4, MAP4K5, MAPK1, MAPK10, MAPK15, MAPK3, MAPK7, MAPK8, MAPK9, MAPKAPK2, MAPKAPK5, MARK1, MARK2, MARK3, MARK4, MAST1, MATK, MELK, MERTK, MET, MINK1, MKNK1, MKNK2, MST1, MST1R, MTOR, MUSK, MYLK, MYLK2, MYLK4, MYO3A, MYO3B, NEK1, NEK10, NEK11, NEK2, NEK3, NEK4, NEK5, NEK6, NEK7, NEK9, NIM1K, NLK, NTRK1, NTRK2, NTRK3, NUAK1, NUAK2, OSR1, PAK1, PAK2, PAK3, PAK4, PAK5, PAK6, PDGFRA, PDGFRB, PDPK1, PHKG1, PHKG2, PI4KB, PIK3C2B, PIK3C2G, PIK3C3, PIK3CA, PIK3CB, PIK3CD, PIK3CG, PIKFYVE, PIM1, PIM2, PIM3, PIP4K2B, PIP4K2C, PIP5K1A, PIP5K1C, PKMYT1, PKN1, PKN2, PLK1, PLK2, PLK3, PLK4, PRKCD, PRKCE, PRKCH, PRKCI, PRKCQ, PRKD1, PRKD2, PRKD3, PRKG1, PRKG2, PRKX, PTK2, PTK2B, PTK6, RAF1, RET, RIOK1, RIOK2, RIOK3, RIPK1, RIPK2, RIPK4, ROCK1, ROCK2, ROS1, RPS6KB1, SBK1, SGK1, SGK2, SGK3, SIK2, SIK3, SLK, SNRK, SRC, SRMS, SRPK1, SRPK2, SRPK3, STK10, STK11, STK16, STK17A, STK17B, STK24, STK25, STK26, STK3, STK32A, STK32B, STK32C, STK33, STK35, STK36, STK38L, STK39, SYK, TAOK1, TAOK2, TAOK3, TBK1, TEC, TEK, TESK1, TGFBR1, TGFBR2, TIE1, TLK1, TLK2, TNIK, TNK1, TNK2, TNNI3K, TRPM6, TSSK1B, TSSK3, TTK, TXK, TYRO3, ULK1, ULK2, ULK3, VRK2, WEE1, WEE2, WNK1, WNK2, WNK3, WNK4, ZAP70

Column: 41419_2021_4395_MOESM9_ESM.xlsx-table_S2-Entrez_Gene_Symbol
Caption: we expanded the kinase inhibition screening to 468 kinases (Fig. 3C and Supplementary Table **2**)  Supplementary Table 2
Genes (389): AAK1, ABL1, ABL2, ACVR1, ACVR1B, ACVR2A, ACVR2B, ACVRL1, AKT1, AKT2, AKT3, ALK, ANKK1, AURKA, AURKB, AURKC, AXL, BLK, BMP2K, BMPR1A, BMPR1B, BMPR2, BMX, BRAF, BRSK1, BRSK2, BTK, BUB1, CAMK1, CAMK1D, CAMK1G, CAMK2A, CAMK2B, CAMK2D, CAMK2G, CAMK4, CAMKK1, CAMKK2, CASK, CDC42BPA, CDC42BPB, CDC42BPG, CDK11A, CDK11B, CDK13, CDK14, CDK15, CDK16, CDK17, CDK18, CDK19, CDK2, CDK3, CDK4, CDK5, CDK7, CDK8, CDK9, CDKL1, CDKL2, CDKL3, CDKL5, CHEK1, CHEK2, CHUK, CILK1, CIT, CLK1, CLK2, CLK3, CLK4, COQ8A, COQ8B, CSF1R, CSK, CSNK1A1, CSNK1A1L, CSNK1D, CSNK1E, CSNK1G1, CSNK1G2, CSNK1G3, CSNK2A1, CSNK2A2, DAPK1, DAPK2, DAPK3, DCLK1, DCLK2, DCLK3, DDR1, DDR2, DMPK, DSTYK, DYRK1A, DYRK1B, DYRK2, EGFR, EIF2AK1, EIF2AK2, EIF2AK4, EPHA1, EPHA2, EPHA3, EPHA4, EPHA5, EPHA6, EPHA7, EPHA8, EPHB1, EPHB2, EPHB3, EPHB4, EPHB6, ERBB2, ERBB3, ERBB4, ERN1, FER, FES, FGFR1, FGFR2, FGFR3, FGFR4, FGR, FLT1, FLT3, FLT4, FRK, FYN, GAK, GRK1, GRK2, GRK3, GRK4, GRK7, GSK3A, GSK3B, HASPIN, HCK, HIPK1, HIPK2, HIPK3, HIPK4, HUNK, IGF1R, IKBKB, IKBKE, INSR, INSRR, IRAK1, IRAK3, IRAK4, ITK, JAK1, JAK2, JAK3, KDR, KIT, LATS1, LATS2, LCK, LIMK1, LIMK2, LRRK2, LTK, LYN, MAK, MAP2K1, MAP2K2, MAP2K3, MAP2K4, MAP2K5, MAP2K6, MAP2K7, MAP3K1, MAP3K10, MAP3K11, MAP3K12, MAP3K13, MAP3K14, MAP3K15, MAP3K19, MAP3K2, MAP3K20, MAP3K3, MAP3K4, MAP3K5, MAP3K6, MAP3K7, MAP3K9, MAP4K1, MAP4K2, MAP4K3, MAP4K4, MAP4K5, MAPK1, MAPK10, MAPK11, MAPK12, MAPK13, MAPK14, MAPK15, MAPK3, MAPK4, MAPK6, MAPK7, MAPK8, MAPK9, MAPKAPK2, MAPKAPK5, MARK1, MARK2, MARK3, MARK4, MAST1, MATK, MELK, MERTK, MET, MINK1, MKNK1, MKNK2, MST1R, MTOR, MUSK, MYLK, MYLK2, MYLK3, MYLK4, MYO3A, MYO3B, NEK1, NEK10, NEK11, NEK2, NEK3, NEK4, NEK5, NEK6, NEK7, NEK9, NLK, NTRK1, NTRK2, NTRK3, NUAK1, NUAK2, OXSR1, PAK1, PAK2, PAK3, PAK4, PAK5, PAK6, PDGFRA, PDGFRB, PDPK1, PHKG1, PHKG2, PI4KB, PIK3C2B, PIK3C2G, PIK3C3, PIK3CA, PIK3CB, PIK3CD, PIK3CG, PIKFYVE, PIM1, PIM2, PIM3, PIP4K2B, PIP4K2C, PIP5K1A, PIP5K1C, PKMYT1, PKN1, PKN2, PLK1, PLK2, PLK3, PLK4, PNCK, PRKAA1, PRKAA2, PRKACA, PRKACB, PRKCD, PRKCE, PRKCH, PRKCI, PRKCQ, PRKD1, PRKD2, PRKD3, PRKG1, PRKG2, PRKX, PRP4K, PTK2, PTK2B, PTK6, RAF1, RET, RIOK1, RIOK2, RIOK3, RIPK1, RIPK2, RIPK4, ROCK1, ROCK2, ROS1, RPS6KA1, RPS6KA2, RPS6KA3, RPS6KA4, RPS6KA5, RPS6KA6, RPS6KB1, SBK1, SGK1, SGK2, SGK3, SIK1, SIK2, SLK, SNRK, SRC, SRMS, SRPK1, SRPK2, SRPK3, STK10, STK11, STK16, STK17A, STK17B, STK24, STK25, STK26, STK3, STK32A, STK32B, STK32C, STK33, STK35, STK36, STK38, STK38L, STK39, STK4, SYK, TAOK1, TAOK2, TAOK3, TBK1, TEC, TEK, TESK1, TGFBR1, TGFBR2, TIE1, TLK1, TLK2, TNIK, TNK1, TNK2, TNNI3K, TRPM6, TSSK1B, TSSK3, TTK, TXK, TYK2, TYRO3, ULK1, ULK2, ULK3, VRK2, WEE1, WEE2, WNK1, WNK2, WNK3, WNK4, YES1, ZAP70
